Paper: PMC7488786
Source: Rummagene, which extracts columns of genes from supplementary tables. Genes are given as human symbols even where the study used another organism, and not in the table's order.

Column: jitc-2020-001282supp004.xlsx-ST2-Unnamed_1
Genes (1054): AACS, AADACL4, AAK1, ABCA1, ABCA13, ABCA2, ABCA7, ABCA8, ABCB5, ABCC2, ACAD8, ACCS, ACE, ACO1, ACP7, ADAM33, ADAMTS12, ADAMTS16, ADAMTS17, ADAMTS18, ADAMTS2, ADAMTSL3, ADCY1, ADGRB3, ADGRF4, ADGRL3, ADHFE1, ADPGK, AFF2, AGMO, AGTR1, AIM2, AK5, AKAP4, AKAP7, AKIRIN2, AKT1, AKT3, ALAS2, ALG10, ALOX15, AMER1, AMER3, ANGPTL1, ANK2, ANKEF1, ANKLE1, ANKRD10, ANKRD24, ANO1, ANO10, ANO3, ANXA13, ANXA9, AOAH, AOC1, AP1G1, AP3B2, APBA2, APBB3, APC2, APMAP, APOB, ARAP3, ARC, ARFGEF2, ARHGAP22, ARHGAP28, ARHGEF17, ARHGEF9, ARMC5, ARMCX4, ARPP21, ASB2, ASCL1, ASPNAT, ASTN1, ASXL2, ASXL3, ATG9A, ATM, ATP10B, ATP11C, ATP6AP1, B3GALT1, BABAM2, BAHCC1, BAP1, BCAN, BCL7A, BCORL1, BCS1L, BEND6, BHLHE22, BIN2, BIRC2, BLM, BMPR1A, BNC2, BRAF, BRDT, BRINP1, BRIX1, BTBD16, BTN3A3, C10orf53, C10orf71, C12orf56, C1orf74, C6orf118, CA10, CA11, CABP1, CABS1, CACNA1A, CACNA1B, CACNA1C, CACNA1E, CACNA1F, CACNA1H, CACNB2, CACUL1, CALB1, CALCR, CALHM6, CAMK2D, CAMKMT, CAPN14, CAPN6, CAPN9, CASQ1, CASR, CATSPERD, CBLN3, CBY3, CCDC149, CCDC15, CCDC170, CCDC175, CCDC39, CCDC59, CCDC71L, CCNE1, CCNK, CCT6B, CD109, CD276, CD5, CDCA7, CDH10, CDH13, CDH17, CDH18, CDH23, CDH24, CDH9, CDHR3, CDK5RAP2, CDKL1, CDYL, CEP295, CES4A, CETN2, CFAP46, CFAP47, CFAP58, CGNL1, CHD4, CHD6, CHD8, CHM, CHRNA1, CHRNA4, CHRND, CHST6, CLBA1, CLCNKA, CLDN3, CLEC3A, CLTA, CNGA3, CNOT2, CNTN2, CNTNAP1, CNTNAP4, COL10A1, COL11A1, COL19A1, COL1A2, COL3A1, COL4A3, COL6A2, COMMD8, CORO2B, CPAMD8, CPEB1, CPLX2, CPNE2, CPNE7, CPNE8, CRACD, CRAMP1, CRAT, CRB1, CRISP3, CRISPLD1, CRK, CRLF1, CRLF2, CSMD1, CSMD2, CSMD3, CSN1S1, CSRNP2, CTNNA2, CTNNB1, CYBA, CYLC1, CYP26B1, CYP2B6, CYYR1, DAB2, DACH2, DACT1, DBH, DCAF4L2, DCAF8L1, DCDC2B, DCLK1, DCSTAMP, DDB1, DDR2, DDX60, DEFB126, DENND4A, DEPDC7, DGUOK, DHRS2, DHX29, DIAPH3, DICER1, DIDO1, DIP2A, DIP2C, DISC1, DKK3, DLC1, DLEC1, DLGAP1, DLL1, DMD, DNAAF3, DNAH1, DNAH12, DNAH17, DNAH7, DNAH8, DNAH9, DNAI3, DNAJB14, DNAJC14, DNMT1, DOCK10, DOK2, DOK7, DOP1A, DPYS, DRD3, DROSHA, DRP2, ECPAS, EDN3, EFCAB3, EGF, EIF4G2, ELOA2, EN1, ENOPH1, ENOX1, ENPP1, EP400, EPB42, EPHA3, EPHA4, EPHB1, EPS8, ERCC2, ERN2, ERVMER34-1, ETNPPL, EVC2, EXD3, EXOC4, EXOC6, F5, FAAP24, FAF1, FAM13C, FAM171B, FAM193B, FAM47A, FANCM, FAR2, FAT1, FAT3, FBN3, FBXL7, FBXO11, FCRL6, FEV, FGA, FGD2, FGFBP2, FGFR2, FGG, FHIP1B, FHIP2A, FLG, FLNC, FLRT2, FLT3, FMR1, FN3KRP, FNBP1L, FOXC2, FOXK1, FOXN1, FOXO1, FPGS, FRY, FSIP2, FTMT, FXYD3, FZD10, GABBR1, GABRA3, GABRA4, GABRB3, GABRG3, GAL, GALNT17, GALNTL6, GALR2, GARIN5B, GAS2L1, GAS2L3, GATA3, GATA5, GBP7, GCN1, GDPD4, GEMIN8, GFAP, GFRA1, GLG1, GLIS1, GNAT3, GOLGA3, GOLGB1, GP6, GPR158, GPR55, GPRASP1, GPRIN1, GPT2, GPX5, GREM2, GRHL3, GRHPR, GRIA1, GRID2IP, GRIK4, GRIN2A, GRM3, GRM7, GTPBP2, GUCY1A1, GUCY2C, GXYLT2, GYPC, H2AC25, H2BC5, H3C4, HAND2, HAO2, HCN1, HCRTR1, HDGFL1, HEATR1, HEATR5B, HECW1, HELZ2, HEMGN, HEMK2, HERC5, HERC6, HFE, HGF, HHIPL1, HJURP, HMCN1, HNF1A, HNF4A, HNRNPCL2, HOXA10, HOXA5, HOXD3, HPSE, HS3ST2, HS6ST1, HSPA12B, HTR1A, HTR1B, HTR4, HYDIN, IL17F, IL17RA, IL18R1, IL2RG, IL33R, INHBB, INSYN2B, INTS8, IPO4, IQCF2, IQCJ, IQGAP2, IREB2, IRF2, IRGC, ITFG2, ITGB8, ITGBL1, ITPRID1, JMJD1C, JMJD7-PLA2G4B, KALRN, KAZALD1, KBTBD2, KCNA1, KCNB2, KCNC1, KCNC2, KCNH3, KCNJ12, KCNJ14, KCNJ16, KCNQ2, KCNQ4, KCNU1, KDM4E, KDM5A, KDR, KEAP1, KIAA1549L, KIF1A, KIF4B, KIT, KLHL4, KLK8, KMT2B, KMT2C, KMT2D, KNDC1, KRAS, KRT2, KRT73, KRTAP17-1, KRTAP24-1, KRTAP6-3, KYNU, LAIR2, LAMB1, LAMC2, LAMP5, LAS1L, LCE3A, LCN12, LCT, LEFTY1, LEO1, LHX5, LHX6, LHX9, LILRB1, LILRB5, LINGO2, LIPI, LIPJ, LMOD2, LPAR6, LRIT2, LRP1, LRP1B, LRP3, LRRC10, LRRC38, LRRC7, LRTM3, LTBP1, LTF, LUZP2, MAB21L1, MACF1, MAGEB18, MAGEC3, MAGED1, MAGEL2, MAP10, MAP1A, MAP2, MAP3K15, MAPRE1, MARCHF4, MARF1, MARK1, MATK, MAX, MED12, MEGF11, MEGF8, MEIS2, MEOX2, METTL25, MGAT4C, MICAL3, MIER1, MLKL, MLNR, MMEL1, MMP13, MMP16, MOSPD3, MOV10L1, MPHOSPH9, MROH8, MROH9, MRPS35, MSH4, MSX1, MTG1, MTNR1B, MTOR, MTUS2, MUC16, MUC19, MXRA5, MYH7, MYLK3, MYO10, MYO18B, MYO1C, MYO7A, MYT1L, NALF2, NAP1L1, NAPRT, NAV3, NCAPH, NCAPH2, NCBP2, NCKAP1L, NDRG4, NDST2, NDUFA1, NEB, NEBL, NEFM, NELL2, NEO1, NEUROD6, NEUROG2, NEXN, NF1, NFASC, NFKBID, NFYC, NGRN, NID2, NIPSNAP1, NKX3-1, NLGN1, NLRP1, NLRP11, NLRP14, NLRP2, NLRP9, NME4, NOD1, NOP14, NOTCH4, NOVA2, NPAS1, NPHS2, NPSR1, NPY1R, NPY2R, NPY5R, NRK, NRXN1, NRXN2, NRXN3, NSD2, NT5C1A, NTF3, NTNG1, NTRK1, NTRK3, NYAP1, NYNRIN, OBSCN, OLIG2, OPALIN, OPRM1, OPRPN, OR10AG1, OR10Q1, OR10S1, OR10Z1, OR11A1, OR11H4, OR11L1, OR13C2, OR13C3, OR13C4, OR13D1, OR1J4, OR2A2, OR2AK2, OR2B6, OR2D2, OR4D10, OR4K17, OR4M2, OR4N5, OR4S2, OR51I1, OR51M1, OR52A1, OR52B4, OR52L1, OR5AN1, OR5B3, OR5L2, OR5W2, OR6C74, OR6K3, OR6P1, OR6X1, OR8K1, OR9I1, OR9Q2, OTOG, OTOGL, OVCH1, OXCT1, P2RX5, PADI4, PALM2AKAP2, PARD3B, PARP14, PARVG, PBX4, PCDH15, PCDH8, PCDHB11, PCDHB3, PCDHB8, PCDHGA2, PCDHGA4, PCDHGA6, PCLAF, PCLO, PCNX3, PDAP1, PDCD1LG2, PDE10A, PDE3A, PDE3B, PDE6B, PDE6C, PDGFRA, PDGFRB, PDHA2, PDZD7, PEG3, PFKP, PGR, PHF14, PHF21B, PHRF1, PIEZO1, PIEZO2, PIGG, PIK3AP1, PIK3C2G, PIK3R6, PIKFYVE, PIP5K1A, PITPNM3, PKD1L2, PKD1L3, PKHD1, PKP2, PLA2G6, PLCB1, PLCE1, PLCXD3, PLEC, PLEKHA6, PLTP, PLXNA4, PMS1, PMS2, PNCK, PNMA1, POFUT1, POGLUT1, POLQ, POM121L2, POMT2, POP1, PORCN, POTEA, PPAN-P2RY11, PPARGC1B, PPP1R9B, PRAG1, PRDM8, PRKACB, PRKCI, PRKD2, PRMT6, PRPF40A, PRR32, PRSS22, PRUNE2, PTGFRN, PTGS1, PTH1R, PTH2R, PTK2B, PTPN13, PTPN22, PTPN9, PTPRB, PTPRD, PTPRS, PTPRT, PXDNL, QTMAN, RAB3B, RABGAP1L, RAD54L2, RADIL, RALYL, RAPGEF5, RASA1, RASA3, RASD2, RASGEF1B, RBBP6, RBM10, RBM19, RBM38, RBPMS2, RECQL5, REG1B, REG3G, RELN, RET, RETREG1, RFTN2, RGS6, RIPOR2, RIPPLY3, RLIM, RNF114, ROBO3, RP1L1, RPGRIP1L, RTBDN, RYR1, RYR2, RYR3, SAGE1, SALL1, SALL2, SALL3, SAMD9, SAMHD1, SATL1, SCAF8, SCAPER, SCARA3, SCN10A, SCN11A, SCN2A, SCN5A, SCN7A, SCO1, SDK1, SDK2, SEC16B, SECISBP2L, SEMA5A, SEMA6A, SEPHS2, SEPTIN12, SERINC1, SERPINA5, SERPINB2, SERPINB9, SFI1, SGK1, SH2B1, SH2B3, SH2D4B, SH3BGRL, SH3TC2, SHROOM3, SI, SIGLEC1, SINHCAF, SIRPB1, SIX3, SLC10A2, SLC10A3, SLC12A3, SLC16A10, SLC16A13, SLC16A2, SLC16A9, SLC17A3, SLC1A3, SLC23A3, SLC25A40, SLC27A3, SLC27A6, SLC2A9, SLC35F3, SLC38A6, SLC39A12, SLC43A1, SLC45A1, SLC4A4, SLC5A11, SLC5A12, SLC6A1, SLC6A11, SLC9A9, SLCO1B1, SLCO1B3, SLCO1C1, SLCO4C1, SLFN14, SLITRK1, SLITRK2, SMARCA4, SMARCAD1, SMARCC1, SMIM10, SNAP91, SND1, SNTB2, SNX13, SNX31, SON, SORCS1, SORCS3, SOX9, SPATA46, SPECC1L, SPEG, SPHKAP, SPMAP2, SPPL2B, SPTBN2, SRCAP, SSC4D, SSH1, SSTR2, ST6GAL2, STAP1, STAT2, STK11, STK31, STON2, STRN3, SULT1C2, SYMPK, SYNE1, SYNGAP1, SYT10, SYTL5, TANC1, TAP2, TAS1R2, TAS2R20, TAS2R3, TAS2R38, TBC1D1, TBC1D10B, TBCK, TBL3, TCEAL9, TCHHL1, TDRD9, TEKT3, TEKT5, TENM1, TENM2, TESMIN, TET2, TET3, TFAP2D, TGM1, TGM6, THAP8, THBS2, THOC1, THSD7B, TINAG, TLE1, TLL1, TMEM132A, TMEM132B, TMEM132C, TMEM132D, TMEM237, TMEM253, TMEM94, TMPRSS11A, TMPRSS12, TNFAIP6, TNFSF11, TNR, TNRC6C, TNS2, TNS3, TNXB, TP53, TP63, TPM4, TRAF3IP3, TRANK1, TRIM3, TRIM37, TRIM56, TRIM6-TRIM34, TRIR, TRO, TROAP, TRPM1, TRPM6, TRPM7, TRPS1, TSC1, TSHZ2, TSHZ3, TSPYL6, TTI1, TTN, TTYH1, TULP4, TXNDC11, UBA1, UBAP2L, UBE2D3, UBE4B, UBQLN2, UBR3, UCP1, UGT2A1, UNC119B, UNC13D, UNC5A, UNC5C, UPF1, URB2, USH2A, USP25, USP29, VAV3, VCAN, VENTX, VIL1, VMP1, VPS13B, VPS13C, VPS35L, VPS39, VPS41, VPS52, VRTN, VSIG4, VWA5B1, VWCE, WDFY4, WDR36, WDR6, WDR93, WNT10A, WWC3, XIRP2, XKR3, XKR9, YEATS2, ZAR1, ZBTB12, ZC3H12B, ZC3H15, ZC3H3, ZCCHC2, ZEB2, ZFHX3, ZFHX4, ZFPM2, ZFYVE1, ZIC2, ZMIZ2, ZMYM2, ZNF106, ZNF148, ZNF160, ZNF19, ZNF195, ZNF217, ZNF219, ZNF229, ZNF274, ZNF277, ZNF292, ZNF341, ZNF382, ZNF385D, ZNF404, ZNF423, ZNF445, ZNF469, ZNF496, ZNF568, ZNF648, ZNF667, ZNF683, ZNF778, ZNF785, ZNF831, ZNF835, ZNRF3, ZP4, ZSCAN10, ZSCAN5A, ZXDA
